Gene lists read by software from the paper's tables and supplementary files (Rummagene). Names were converted to human gene symbols, whatever the organism studied; row order is not kept.

Genes (8): ADAM15 ANKRD11 ATF1 CAPZA1 PRAG1 PRPF3 SLC39A8 ZSCAN23
Column: 41380_2018_Article_262.nxml--Gene
Caption: association analyses, showing the p-value for each of the lead SNPs reported in Table **2**  Results from the conjunctional false discovery rate (FDR) analysis of the presubiculum and subiculum GWAS summary stats with those from the schizophrenia GWAS, identifying shared loci at a conjunctional FDR < 0.05CAPZA1ADAM15ZSCAN23ATF1AK057336PRPF3SLC39A8PRAGMINANKRD11

Paper: PMC6445783
